Paper: PMC12340699
Gene lists read by software from the paper's tables and supplementary files (Rummagene). Names were converted to human gene symbols, whatever the organism studied; row order is not kept.

Column: NIHMS2100805-supplement-Supplemental_Figures_and_Tables_S1-S3.pdf-283-Table_S2_-_List_of_publicly_available_ChIP-Seq_datasets_used
Genes (9): CEBPA, CEBPB, ELK1, ERG, ETS1, ETV1, MEF2A, MYB, POLR1A
